Source: Rummagene, which extracts columns of genes from supplementary tables. Genes are given as human symbols even where the study used another organism, and not in the table's order.

Genes (9): FERMT1, BTG2, CNTNAP2, NUP210, NOX4, MMP11, RPS10, FOXM1, GGCT
Column: medi-104-e43613.nxml-Table_1-Target; medi-104-e43613-s001.xlsx-Table_S4-Table_S4_Target_genes_of_causal_miRNAs_significantly_associated_with_overall_survival_in_prostate_cancer_identified_by_univariate_Cox_analysis

Paper: PMC12323976
